Source: Rummagene, which extracts columns of genes from supplementary tables. Genes are given as human symbols even where the study used another organism, and not in the table's order.

Genes (17): APPBP2, CAMSAP3, CD244, FKBP4, GCC2, MED20, MICU2, POLR1C, RAB8A, RABGEF1, RANBP9, RPL37A, SSTR2, SYNJ2BP, TPCN2, TUBG2, ZFPM2
Column: 41467_2024_50426_MOESM1_ESM.pdf-14-GORASP1

Genes (17): AP4M1, BRPF3, DEK, HAUS5, JPH1, MED21, NR5A1, OTC, PPP2R5A, REV1, RPS4X, SH2B2, STAM2, TCOF1, TOMM40, UBR2, WDR26
Column: 41467_2024_50426_MOESM1_ESM.pdf-14-PCSK2

Genes (17): ADCY1, ALDH3A2, C1D, CUL4B, DNALI1, EIF4EBP1, GPR161, MYO1E, MZT1, NTNG2, PLEKHF2, PLOD2, RAB3C, RPL7, SORBS3, TNNI2, TRIP11
Column: 41467_2024_50426_MOESM1_ESM.pdf-14-FOXM1

Genes (17): ANTXR2, ATP4A, BAG6, CDC6, CEP95, EHBP1, EIF3L, GSS, IL17A, LEPR, MAPK11, MED10, MED11, NRBF2, RBM10, TRIM23, ZFP36
Column: 41467_2024_50426_MOESM1_ESM.pdf-14-RPL7A

Genes (20): BICD1, CDC16, DYNC1I1, EPHA4, GAN, GRM1, HDAC5, HDAC6, HDAC7, HIPK2, HNRNPM, KRT8, LATS2, MMP10, MYO6, NIN, NRG1, SHANK1, SIRT6, TYK2
Column: 41467_2024_50426_MOESM1_ESM.pdf-15-MATN2

Genes (20): ACTN4, AP2S1, CAMK2B, CAMK2D, CASK, CDC25C, CHCHD3, FAM20C, GSN, KIF13B, MACF1, MCM3, NCOR1, PDPK1, RARB, RTN4, SMARCA4, SP1, TNKS, TRPC3
Column: 41467_2024_50426_MOESM1_ESM.pdf-15-SMC3

Genes (20): AKAP12, CGN, CTBP1, DLGAP2, DLGAP3, EZR, KCNB1, KCNB2, LEF1, MYH9, NTM, POR, PPP3CA, PRKAR1A, PRKD1, PTBP3, PTPRB, TAB2, TP63, VTN
Column: 41467_2024_50426_MOESM1_ESM.pdf-15-UBC

Genes (20): ATXN1, CD2AP, ECT2, ELN, ETS1, EXOC1, GRB2, GRIK2, HNRNPD, LMNA, MAP3K5, MET, NCOA2, PPP1CB, RPS6KA2, SNX9, SPTAN1, SREBF2, TNKS2, TUBA1B
Column: 41467_2024_50426_MOESM1_ESM.pdf-15-PRKACA

Genes (20): ANK1, ANXA7, CALM3, CTNND2, DYRK1A, EGLN3, ESRRA, FBN1, FYN, HNRNPU, HOMER1, KCNIP4, LYN, NUDC, PHGDH, PRKG1, PTK2, SF1, TUBA1C, VAV3
Column: 41467_2024_50426_MOESM1_ESM.pdf-15-FOXO1

Genes (20): CCT7, DLG1, E2F3, EPB41L3, FBN2, FOXJ2, GNA13, IFT74, IQGAP1, KAT5, LARP7, PDE4D, PRKDC, PXN, RBPJ, SUMO2, TEAD2, TGFBR2, THRA, YWHAH
Column: 41467_2024_50426_MOESM1_ESM.pdf-15-BSN

Genes (20): ACTA1, ADRB2, AMPH, CACNA1D, CARM1, IMMP2L, ITPR1, KHDRBS2, MAPK10, MEF2C, NCOA3, NFATC2, NTRK2, PRKCE, S100A10, SGK1, SMAD1, SMARCC1, SUMO1, XRCC6
Column: 41467_2024_50426_MOESM1_ESM.pdf-15-FER

Genes (20): AP2M1, DNM3, FAF1, FLNC, GAK, GRB10, GRID2, GRIN2B, HCK, HMGB1, ITGB5, KIAA0753, PABPC1, PPP2R2B, PTPRK, RPA1, RPA2, SMAD3, TNK2, TSHR
Column: 41467_2024_50426_MOESM1_ESM.pdf-15-DCC

Genes (20): ACTA2, ALMS1, AP2B1, CDC5L, CPSF6, CUL3, DAB2, DLG2, EXOC2, KAT2B, MAPKAP1, NCOR2, NME7, PLA2G4A, PSEN1, PTPRA, SMARCE1, SNW1, STAT1, YWHAG
Column: 41467_2024_50426_MOESM1_ESM.pdf-15-CEP120

Genes (20): AMOT, ANK2, CEP128, DAG1, DTNBP1, ESR1, FLNA, GJA1, GNA12, HNRNPA1, KCND2, MEF2A, PLEKHA7, POU2F1, PPM1A, RGS7, SHC1, SMAD2, TANC1, XRCC5
Column: 41467_2024_50426_MOESM1_ESM.pdf-15-EIF4E

Genes (18): ARNT, ARRB1, BLM, CAMK2G, CDH5, CEP290, CSNK2A1, GNAI2, GRIA2, HOOK1, HSP90B1, MAD1L1, MAGI1, PPP3R1, PTPRG, ROBO1, VAV1, VDAC1
Column: 41467_2024_50426_MOESM1_ESM.pdf-16-FBXW11

Genes (18): BTRC, CCT4, CEP135, COIL, CSNK2A2, ESR2, IRS1, LIMA1, MLH1, MSN, RELA, SVIL, TBP, TPM3, TUBB3, VCP, WWTR1, YES1
Column: 41467_2024_50426_MOESM1_ESM.pdf-16-PRKAR2A

Genes (18): ACTN2, ANK3, BBS7, CDC20, CTNND1, DLC1, FUS, GRIK5, HNRNPF, MAGI2, MAML1, MED13, PPARA, PTPRR, RHOA, TJP1, TNIK, TRIM28
Column: 41467_2024_50426_MOESM1_ESM.pdf-16-DISC1

Genes (18): ACTB, APPL1, ATR, CAMK2A, CUL1, EPHA2, GNAI3, HMGA1, MED4, NINL, NLGN1, PICK1, PLCG1, PLCG2, PLK1, PTPRZ1, RPA3, THRB
Column: 41467_2024_50426_MOESM1_ESM.pdf-16-TLN1

Genes (18): AURKA, BCAR1, DDX5, HDAC1, HSP90AB1, ITSN1, LRP2, MAPK9, MYO19, NR2F1, PAFAH1B1, PIK3R3, PRKCA, PRKCI, RANGAP1, SH3GL3, SPTBN1, TUBB
Column: 41467_2024_50426_MOESM1_ESM.pdf-16-NEDD4

Genes (18): AFAP1, CPAP, DNM1, DOCK1, EIF3E, ERC1, EXOC4, EXOC7, GAB1, GNAO1, GRIA1, NKX2-1, PCM1, PTPRJ, RNF2, TRAF6, TSC2, YBX1
Column: 41467_2024_50426_MOESM1_ESM.pdf-16-CEP170

Genes (17): ABI2, AHR, ANLN, CNTRL, EXOC6, GRM7, IFT54, IKBKB, KCNA2, LSAMP, MAPT, ODF2, PRKCZ, RAD50, RXRG, RYR1, TERF1
Column: 41467_2024_50426_MOESM1_ESM.pdf-16-CHUK

Genes (17): ABI1, BARD1, CDC14A, CDK9, ENO1, IGFBP5, KIF20A, MAP3K3, PPARD, PRKACB, PRKAR2B, ROBO2, RYR2, SIRT1, SQSTM1, STAU1, UBXN7
Column: 41467_2024_50426_MOESM1_ESM.pdf-16-PDGFRA

Genes (17): CNTN1, DHX15, GRIK4, GRM3, MAX, MED23, NEB, OPTN, PHLDB2, PPP2R5C, RBBP4, SPICE1, SRPK2, TNS1, TRIM24, YWHAB, YWHAZ
Column: 41467_2024_50426_MOESM1_ESM.pdf-16-NR2C2

Genes (17): ACTN1, AKAP5, CSNK1A1, DLG3, GNAQ, HDAC3, HTT, ITGB1, MTOR, NRXN1, PAK1, PAK2, PIBF1, POU6F2, PPM1G, PPP2R1A, RPS6KA3
Column: 41467_2024_50426_MOESM1_ESM.pdf-16-RNF41

Genes (16): ACTBL2, APEX1, ARID1B, ASXL1, BCL3, BCOR, BLNK, C2, CAD, CCND1, CD6, CDH1, CDK4, CHD2, CNTN2, CREBBP
Column: 41467_2024_50426_MOESM1_ESM.pdf-17-Known_AML_genes_ofwhichthemoduleincludes_candidate_AML_genes

Genes (42): DIO3, E2F1, ECT2L, EED, EGFR, EPM2A, ERBB4, ETV6, FN1, FOS, FUBP1, GAPDH, GC, GNAI1, HBA2, HBB, HIF1A, HLA-G, HNF4A, HPS4, HSPA4, HSPA4L, HSPA5, JUNB, JUP, KDM6A, KIT, KMT2C, MAGED2, MAP4K1, MAPK14, MAPKAPK2, MNDA, MPL, MSH6, MUC1, MVP, MYO1G, NCAM1, NCOA6, NFKB1, NME2
Column: 41467_2024_50426_MOESM1_ESM.pdf-18-CTNNB1

Genes (42): ABCG2, ABL1, ANPEP, BCR, C5, CARD11, CCND2, NPM1, PDGFRB, PGR, PHB2, PIK3CA, PKIA, PPARG, PPARGC1A, PPP2R3A, PSIP1, PSMC3, PTEN, PTPRT, RAD21, RAG2, RARA, RB1, ROS1, RPL19, RPL5, SDC1, SET, SFPQ, SKP1, SLC3A1, SMC1A, SNRPE, STAG2, STAT5A, TBL1XR1, TOP2B, TRRAP, VDR, XBP1, ZMYM3
Column: 41467_2024_50426_MOESM1_ESM.pdf-19-NOS3

Genes (42): CD19, CD2, CD36, CD5, CD58, CD6, CD86, CSF1R, CSF2RB, CTLA4, DLX4, DNM2, DOK1, DOK2, EP300, EPM2A, F2, FAS, FCGR3A, FGFR2, FLT1, FLT3, GC, GUCY2D, HSP90AA1, HSPA8, ICOS, IFNAR1, IL18R1, IL2RB, IL7, IL7R, ITGB2, KDR, KIT, LCK, MAP4K1, MAT2A, MKI67, MPL, MS4A1, MYD88
Column: 41467_2024_50426_MOESM1_ESM.pdf-20-CD14

Genes (42): ANGPT1, ANGPT2, BTK, CASP9, CD19, CD22, CD36, CD68, CD72, CD86, CD9, CSF2RB, CSF3, CTLA4, DOK1, DOK2, EWSR1, FAT4, FCER2, FCGR3A, FGFR2, FGR, FLT3, GP1BA, IFNAR1, IL1B, IL2RB, IL5RA, IL6ST, IL7, IL7R, INPP5D, ITGAX, ITGB2, PIM1, PRDX2, PTPRC, RAPGEF1, SPN, THY1, ZAP70, ZMYM3
Column: 41467_2024_50426_MOESM1_ESM.pdf-21-NCAM1

Genes (42): ABCB1, AKT1, ANGPT2, ATP2A2, CA2, CASP8, CD40, CD74, CDKN1A, CEACAM6, CREBBP, CSF1R, DAZL, DNTT, FAS, GAPDH, GHR, HIF1A, HMBS, HSP90AA1, HSPA4, HSPA4L, HSPA5, HSPA8, HSPD1, KIT, LCK, LIF, LIFR, MME, MPL, MS4A1, MUC1, MYD88, PBX1, PIK3CA, POU2F2, PRKCQ, PTK2B, PTPRC, RPL10, TNFRSF10B
Column: 41467_2024_50426_MOESM1_ESM.pdf-22-JAK1

Genes (42): AHCY, ANGPT2, APP, ATP2A2, BAD, BAX, BCOR, BRAF, BTK, CAD, CD2, CD22, CD58, CD70, CEACAM1, CNR1, CTLA4, DLX4, EGFR, IRF8, LMOD1, MAGED2, MRC2, NEUROD1, NPM1, NPPA, NR3C2, NR4A1, PARP1, PHB2, POU2F2, RAG2, RAPGEF1, RPL5, RUNX1, SET, SKP1, SLC22A2, ST13, TET1, TNFSF10, TNFSF13
Column: 41467_2024_50426_MOESM1_ESM.pdf-23-IL4R

Genes (41): APEX1, BCL11B, BCL2, BCL3, BIRC2, CASP1, CDCA7L, CDK1, CDKN1B, CEBPB, CTCF, DAXX, DIABLO, GP1BA, HBEGF, HMBS, HSP90AA1, HSPA8, HSPB1, IER3, IFNAR2, IL4R, IL6, IL7R, LMOD1, MAP4K1, MAPK1, MAPK3, MRC2, MYO1G, PLEKHM1, PTPRT, RAF1, RASGRP3, SAMSN1, SELL, SLC3A1, SNCA, SRC, TNFSF13, ZBTB16
Column: 41467_2024_50426_MOESM1_ESM.pdf-24-F2R

Genes (42): ABL1, ACTBL2, ARID1A, ATP2A2, CD22, CGA, CTLA4, CTNNA1, DNMT3A, ELF4, ELL, EVPL, EZH2, FHIT, FOXP3, GATA1, GATA2, HOXA9, IL7R, KLF4, MAP2K1, MAPK8, MEIS1, MLLT1, MYB, NEUROD1, NFE2, NSD1, PARP1, PML, RAPGEF1, RFC1, SAMSN1, SF3B1, SFPQ, SMC1A, SPI1, SYK, TOP2B, TP73, USP18, ZBTB16
Column: 41467_2024_50426_MOESM1_ESM.pdf-25-DNMT1

Genes (41): ANGPT2, BAD, BCOR, BRAF, CD2, CD22, CD58, CD70, DCTN1, DLX4, DNM2, DNTT, EFHC1, EGR1, EP300, EWSR1, EZH2, FBXW7, FN1, IKZF1, IL4R, IL6, IL7R, IL9R, IRF8, LMOD1, LRP1, MKI67, MLLT3, MVP, NPM1, PFDN4, POT1, RAD21, RAG2, SUZ12, TET1, THBS1, UIMC1, ZMYM2, ZNF79
Column: 41467_2024_50426_MOESM1_ESM.pdf-26-DCK

Genes (24): CLPB, CR2, CREB1, CREBBP, CTLA4, DDX10, DLX4, FGFR2, FOS, GP1BA, HMBS, HSPA8, IER3, IFNAR2, IL4R, IL6, IL7R, MAP2K1, MAP4K1, MAPK3, NISCH, RPL34, SELL, TNFSF13
Column: 41467_2024_50426_MOESM1_ESM.pdf-27-CEACAM1

Genes (12): ASXL1, BCL3, BLNK, CAD, CAV1, CCND1, CDH1, CDK1, CEBPB, CHD2, CLTC, CNTN2
Column: 41467_2024_50426_MOESM1_ESM.pdf-28-Known_AML_genes_ofwhichthemoduleincludes_candidate_AML_genes

Genes (42): CREBBP, CTNNB1, DAXX, DCT, DDX3X, DIO3, ERBB2, EWSR1, FOS, GAPDH, HDAC9, HLA-G, HNF4A, HSPA4L, HSPA8, HSPD1, JAK2, JUNB, JUP, LCK, LMOD1, MAPK3, MAPKAPK2, MDM2, MED12, MSH2, MSH6, MVP, MYC, NCOA6, NFKB1, NPM1, NPPA, NRAS, PACSIN3, PARP1, PBX1, PGR, PIK3CA, PIK3R1, PPARGC1A, PPP2R3A
Column: 41467_2024_50426_MOESM1_ESM.pdf-29-COX10

Genes (41): BTK, C3, C5, CASP9, CAV1, CBL, CD19, CD2, CD44, CD5, CD58, CD79A, CD86, CR2, CSF1R, CSF2RB, CSPG4, CTLA4, DLX4, DNM2, DOK1, DOK2, RTKN, RXRA, SCYL1, SDC1, SET, SF3B1, SFPQ, SKP1, SKP2, SMC1A, SNRPE, SRC, SRSF2, STAT5A, TBL1XR1, TCF15, TET1, ZMYM3, ZNF79
Column: 41467_2024_50426_MOESM1_ESM.pdf-30-ROS1

Genes (42): AFF1, APEX1, BCL11B, BCL2, BCL3, BCOR, CAD, CBFA2T3, CBFB, CDCA7L, FAS, FCGR3A, FLT1, GAPDH, GUCY2D, ICOS, IL18R1, IL1B, IL2RB, IL7R, JAK2, KDR, KIT, LCK, MAGED2, MAP4K1, MAT2A, MS4A1, NCAM1, PRDX2, PTPN11, RAPGEF1, RASA1, RPL5, SDC1, SNCA, SOCS1, SPN, SYK, THY1, TNFRSF10B, ZAP70
Column: 41467_2024_50426_MOESM1_ESM.pdf-31-EPOR

Genes (42): CEBPB, CHFR, CTCF, DLD, DNMT1, DNMT3A, EFHC1, EGR1, ELF4, ELL, EP300, ETV6, EZH2, FOXP3, GATA1, GATA2, GATA3, HOXA9, IDH2, IKZF1, KLF4, NFKB2, NR3C1, PBX1, PFDN4, PHF6, PIK3CA, RUNX1T1, SALL4, SAMSN1, SPI1, STAT3, STAT5A, TAL1, TBL1XR1, TOP2A, TOP2B, TP53, TP73, VEGFA, ZBTB16, ZMYM2
Column: 41467_2024_50426_MOESM1_ESM.pdf-32-CDKN1A

Genes (41): ATM, BCL3, BIRC3, CASP3, CCR1, CCR5, CD40, CSF2RB, CXCR4, DCTN1, DLD, FLT1, FOXP3, GFAP, HSPA4L, IFNAR2, IFNG, IL1B, IL2RA, IL2RB, IL6ST, IRAK1, IRF4, IRF8, ISG15, JAK2, KDR, KIT, LIF, MPL, NOS2, PIK3CA, PML, PTPN11, RXRA, STAT5A, TBX21, TLR7, TNFRSF1A, TP73, VDR
Column: 41467_2024_50426_MOESM1_ESM.pdf-33-ZMYM3

Genes (42): ABL1, BLNK, CASP1, CASP2, CCND1, CD19, CD22, CD72, CD86, CDK1, CDKN1B, CEBPE, CR2, CRKL, CSF1R, CSF3, CSPG4, CTLA4, DDX3X, EP300, EZH2, F2, F2RL1, FLT3, GATA1, GATA3, IL23A, IRAK1, ISG15, MKI67, MRGPRX3, MS4A1, PHB2, PSIP1, RB1, SCYL1, SLC35B2, SMC1A, STAT3, STX4, VAMP1, WTAP
Column: 41467_2024_50426_MOESM1_ESM.pdf-34-CAPN2

Genes (42): BAD, BTK, CBL, CD4, CXCR4, DCTN1, DHRS9, DNM2, DOK1, EGF, F2RL1, FAS, FCGR3A, FLT1, FOS, GAPDH, GC, GHR, GNAI1, HSPA4, IL2RB, LCK, MAP4K1, MME, MUSK, MYD88, NHERF1, PARP4, PDGFRB, PIM1, PRKCQ, PTPN11, PTPRC, RAF1, RASGRP3, RORA, SELL, SI, SLC8A1, SYNJ1, TP73, WNK2
Column: 41467_2024_50426_MOESM1_ESM.pdf-35-DLX4

Genes (5): SRF, SYK, TERT, TOP2A, VAMP2
Column: 41467_2024_50426_MOESM1_ESM.pdf-36-SRC

Genes (28): ABL1, BAX, BCL2, BRAF, BTK, C5, CARD11, CBL, CD14, CD2, CD4, CD5, CD58, CD79A, CD86, CD8A, CDH1, CDK5, CR2, CSF1R, CSF2RB, CTLA4, DLX4, DNM2, DOK1, EP300, F2, FCGR3A
Column: 41467_2024_50426_MOESM1_ESM.pdf-37-Known_AML_genes_ofwhichthemoduleincludes_candidate_AML_genes

Genes (39): ABL1, ASXL1, BAD, BCR, BLNK, CA2, CASP2, CCR5, CD19, CD22, FGFR2, FLT1, FLT3, GUCY2D, HSPB1, IFNAR1, IL15, IL1B, IL2RB, IL2RG, IL5RA, IL7R, ITGA4, JAK2, KDR, LIFR, MAP4K1, MAPK3, MKI67, MPL, PKIA, RAF1, RAPGEF1, RASA1, SPN, TFRC, THY1, VEGFA, ZAP70
Column: 41467_2024_50426_MOESM1_ESM.pdf-38-Unnamed_1

Genes (42): ANGPT1, ANGPT2, BCL2, CARD11, CD86, CR2, CSF1R, CSF3, DLX4, DNM2, DOK1, EGR1, EP300, EPO, EPOR, ERBB4, EWSR1, FGFR2, FLT1, FLT3, GHR, IL15, IL2RB, IL5RA, IL9R, INPP5D, KIT, LIFR, MAP4K1, MKI67, MPL, MYH11, NME2, PDGFRB, PTPN11, RAPGEF1, SLC8A1, SOCS1, SYNJ1, TF, WNK2, ZAP70
Column: 41467_2024_50426_MOESM1_ESM.pdf-39-CD72

Genes (41): AATF, AFF1, ATM, BCL2L11, BTK, CASP1, CD2, CD22, CD36, CD72, CD79A, CD8A, CD9, CSF2RB, CSF3, CTLA4, DOK1, DOK2, ERBB4, EWSR1, FCGR3A, FGR, FLT3, IL1B, IL2RB, IL5RA, IL6, IL6ST, IL7R, INPP5D, ITGB2, LIF, MME, MPL, NME2, PIK3R1, PRKCQ, PTPRC, SRC, TEK, TNFSF13B
Column: 41467_2024_50426_MOESM1_ESM.pdf-40-CASP9

Genes (40): AFF1, BCL11B, BCL3, BCOR, CBFB, CDK1, CDX2, CEBPB, CREB1, CREBBP, CXCR4, CYP24A1, DIABLO, DNTT, ELF4, IL1B, IL7R, IRF8, MLLT1, NCOA6, NEUROD1, NFKBIB, NR3C1, NR4A1, NSD1, PARP1, PBX1, PGR, PIK3CA, PPARGC1A, PSMC3, RARA, RPL5, RXRA, SET, SOCS1, STAT5A, STAT6, TERT, VDR
Column: 41467_2024_50426_MOESM1_ESM.pdf-41-CASP8

Genes (19): FHIT, FOS, GATA1, GATA3, HDAC9, JUN, MAPK8, MEIS1, MLLT1, NFE2, NR3C1, PBX1, PFDN4, PML, RARA, SALL4, SAMSN1, TOP2B, TP73
Column: 41467_2024_50426_MOESM1_ESM.pdf-42-EZH2

Genes (16): ANPEP, BCOR, BTK, C5, CARD11, CASP8, CASP9, CD19, CD2, CD22, CD5, CD58, CD72, CD79A, CD86, CDH1
Column: 41467_2024_50426_MOESM1_ESM.pdf-43-Known_AML_genes_ofwhichthemoduleincludes_candidate_AML_genes

Genes (42): ABCC1, ACTBL2, APEX1, BCL3, BLNK, BRAF, CDH1, CDK1, CNTN2, CSF1R, CTLA4, DLX4, DNM2, DNTT, DOK1, DOK2, EDN1, EDNRA, F2, FLT3, GUCY2D, IL15, IL2RA, IL2RB, IL5RA, IL7R, KITLG, LCK, LIFR, MAPK3, MBP, MPL, MRC2, NCAM1, PTPRT, RASA1, SNCA, SPN, TGOLN2, THY1, TNFRSF10B, VEGFA
Column: 41467_2024_50426_MOESM1_ESM.pdf-44-CRKL

Genes (42): ASXL1, BCR, BLNK, BTK, CD19, CD22, CD72, CD86, CDKN1B, FBXW7, FUBP1, HLA-G, HSPA4L, JAK1, JAK2, JUP, LCK, MAPKAPK2, MERTK, MPL, MSH2, MSH6, MVP, NCAM1, NOS3, NPPA, PACSIN3, PHB2, PPP2R3A, PTPRT, RAG2, RET, RORA, ROS1, RPL19, SETBP1, SKP2, STAT6, TBL1XR1, TET1, TOP2A, XIAP
Column: 41467_2024_50426_MOESM1_ESM.pdf-45-EPM2A

Genes (42): ABL1, ATP2A2, B3GAT1, BAD, BIRC3, BRAF, CA2, CAD, CAV1, CDK2, CFTR, CR2, CRKL, CSF1R, CSF2RB, CSF3, DLX4, DNM2, EGF, EPO, EPOR, FLT3, GC, GFAP, GHR, IL15, IL2RA, IL2RB, IL2RG, IL5RA, ITGA4, KDR, KITLG, LIFR, MERTK, NCOA6, NISCH, PTPRC, ROS1, SI, TF, WNK2
Column: 41467_2024_50426_MOESM1_ESM.pdf-46-CLPB

Genes (41): AFF1, APEX1, BCL11B, BCL3, CDCA7L, CDK1, CDKN1B, CHFR, CRABP1, DIABLO, DNMT1, DNTT, EZH2, FBXW7, FLI1, FOXP3, GAPDH, GATA1, GFAP, HIF1A, HNF4A, HRAS, HSPA4, HSPA8, IFNAR1, ITGA4, KRAS, LRP1, MAPK1, MAT1A, MDM2, NR3C1, PCNA, PIK3R1, PKIA, PTK2B, RAF1, RASGRP3, TNFRSF10B, TYMS, XPO1
Column: 41467_2024_50426_MOESM1_ESM.pdf-47-CLTC

Genes (35): ARID1A, ARID1B, CDCA7L, CDX2, CEBPB, CHFR, CREB1, EED, FANCA, FBXW7, FLI1, GATA1, HDAC9, HIF1A, HOXA9, IDH2, JUNB, KLF4, LYL1, MAPK14, MAPK8, MEIS1, NEUROD1, NF1, NR3C1, PFDN4, PHF6, PML, RUNX1T1, SALL4, SAMSN1, SPI1, SYK, ZBTB16, ZMYM3
Column: 41467_2024_50426_MOESM1_ESM.pdf-48-GATA3

Genes (42): AMD1, ANGPT1, BCR, CD19, CLPB, CSF1R, CTLA4, DOK1, DOK2, EGF, EPO, FCGR3A, FGFR2, FLT3, GHR, IGF1R, IL15, IL2RA, IL2RB, IL2RG, IL4R, JAK2, KDR, MAT1A, MAT2A, MERTK, MPL, PBX1, PML, PPARG, PTPN11, RAPGEF1, RUNX1, RXRA, SFPQ, STAT5A, SUZ12, SYK, TERT, TOP2A, TOP2B, ZBTB16
Column: 41467_2024_50426_MOESM1_ESM.pdf-49-PARP1

Genes (34): ACTBL2, ANKRD49, ASXL1, ATP2A2, BCL2L1, BCL3, BRCA1, CAD, CAV1, CCND1, CDKN1A, CEBPB, CHD2, CNTN2, COX10, CTNNB1, DAXX, DCT, DLX4, DNTT, ECT2L, ERBB4, EWSR1, FN1, GAPDH, GNAI1, HDAC9, HLA-G, HNF4A, HPS4, HSPA4, HSPA8, HSPD1, ICOS
Column: 41467_2024_50426_MOESM1_ESM.pdf-51-Known_AML_genes_ofwhichthemoduleincludes_candidate_AML_genes

Genes (42): JAK2, JUP, KDM6A, KMT2C, LCK, LRP1B, MAPK14, MED12, MRC2, MSH2, MSH6, MUC1, MVP, NCAM1, NF1, NFKB1, NME2, NOS3, NPPA, NRAS, PACSIN3, PARP1, PARP4, PGR, PICALM, PIK3CA, PPP2R3A, PTEN, PTPRT, RAG2, RAN, RARA, RPL10, RPL19, RPL5, RTKN, RXRA, SDC1, SET, SKP1, SMC1A, SNRPE
Column: 41467_2024_50426_MOESM1_ESM.pdf-52-IGF1R

Genes (42): ABL1, ANPEP, BCR, BTK, C5, CASP3, CD14, CD19, CD2, CD22, CD33, CD58, CD79A, CD86, CDK5, CR2, CRKL, CSF1R, CSF2RB, CTLA4, CTNNB1, DNM2, DOK1, F2, FAS, FASLG, FCGR1A, FLT1, FLT3, GAPDH, GUCY2D, SUZ12, TCF15, TF, TFRC, TG, TLR7, TOP2A, TRRAP, XBP1, XPO1, ZBTB16
Column: 41467_2024_50426_MOESM1_ESM.pdf-53-SPN

Genes (42): ASXL1, BCR, BLNK, BTK, CASP2, CCR5, CD19, CD1A, CD4, CD72, CD86, CDKN1B, CR2, CRKL, CSF1R, IL15, IL2RA, IL2RB, IL7, IL7R, JAK1, JAK2, KDR, KIT, KITLG, LCK, MAP4K1, MAT2A, MBP, MS4A1, NCAM1, PKIA, PTPN11, RAPGEF1, RASA1, RHOH, SNCA, SOCS1, SPN, THY1, VEGFA, ZAP70
Column: 41467_2024_50426_MOESM1_ESM.pdf-54-ICOS

Genes (42): DLX4, DNM2, DOK1, DOK2, E2F1, EGF, EGR1, EPO, EPOR, FCGR1A, FGFR2, FLT1, FLT3, GAPDH, GC, GHR, HSPA5, IL2RB, IL4, IL5RA, IL9R, INPP5D, JAK1, JAK2, KIT, KITLG, LCK, LIFR, MAP4K1, MERTK, MYH11, PREP, PTPN11, PTPRC, PTPRT, RAPGEF1, RHOH, SOCS1, SYNJ1, TF, WNK2, ZAP70
Column: 41467_2024_50426_MOESM1_ESM.pdf-55-CSF3

Genes (42): BCL11B, BCL2, BCL2L11, BCL3, BCOR, CHFR, CTCF, DIABLO, DNMT1, DNMT3A, DNTT, EGR1, EZH2, FLI1, FOXP3, GATA2, HIF1A, HOXA9, IDH2, KLF4, MAP2K1, MAPK8, MDM2, MEIS1, PBX1, PFDN4, PHF6, PIK3CA, PPARG, RAF1, RARA, RASGRP3, RUNX1, RUNX1T1, SALL4, SAMSN1, SFPQ, SPI1, SRSF2, STAT5A, TAL1, TBL1XR1
Column: 41467_2024_50426_MOESM1_ESM.pdf-56-AFF1

Genes (42): AMD1, ANGPT1, ANGPT2, BCR, BLNK, BTK, CASP9, CD36, CD72, CD9, CDK4, CSF2RB, CSF3, CTLA4, DHRS9, DOK1, DOK2, ETV6, FGR, FLT3, GP1BA, IL1B, IL5RA, IL6ST, IL7R, INPP5D, ITGB2, KITLG, MAP4K1, MME, MS4A1, PACSIN3, PDGFRB, POU2F2, PRKCQ, PTPRC, TOP2B, TP73, ZBTB16, ZMYM2, ZMYM3, ZNF79
Column: 41467_2024_50426_MOESM1_ESM.pdf-57-TOP2A

Genes (40): BCL3, CCR1, CCR5, CD40, CSF2RB, CXCR4, CYBB, DOK1, E2F1, EGF, EGFR, EGR1, FCGR1A, FCGR3A, FGFR2, FLT1, FLT3, FOXP3, GATA3, GFAP, GHR, HSPA4L, IL2RB, IL2RG, IL4, IL4R, IL6ST, IL9R, INPP5D, IRAK1, KDR, MAPKAPK2, MAT1A, MPL, MYH11, PTPN11, RAPGEF1, RET, TEK, ZAP70
Column: 41467_2024_50426_MOESM1_ESM.pdf-58-CSF1R

Genes (41): APEX1, BAX, BIRC3, BRCA1, CDK2, CFTR, CHEK2, DLD, EED, EP300, EWSR1, FLI1, HSPA4, HSPB1, ICAM1, IFNG, IL2RG, IL6ST, IRF8, ISG15, ITGA4, JAK2, KDR, KIT, LCK, LIF, MAPK14, NFKBIA, NOS2, PDGFRB, PIK3CA, PML, POU2F2, PSMC3, PTPN11, STAT5A, SYK, TBX21, TLR7, TNFRSF1A, XPO1
Column: 41467_2024_50426_MOESM1_ESM.pdf-59-IFNAR2

Genes (18): JUP, MAPK8, MME, MSH2, MSH6, MYC, NFKB2, NOS2, NR4A1, PARP1, PCNA, PTEN, PTPRT, RFC1, SUZ12, TERT, TOP2A, TOP2B
Column: 41467_2024_50426_MOESM1_ESM.pdf-60-JUN

Genes (17): AFF1, ANPEP, APEX1, ATM, BCL11B, BCL3, CCND1, CDCA7L, CDKN1A, CEACAM5, CEBPB, CHFR, CR2, DAXX, DNMT1, DNMT3A, E2F1
Column: 41467_2024_50426_MOESM1_ESM.pdf-61-Known_AML_genes_ofwhichthemoduleincludes_candidate_AML_genes

Genes (41): ELL, FOXP3, GATA2, GATA3, HBG2, HDAC9, HOXA9, HSPA8, HSPD1, IDH2, JUN, KLF4, MAPK14, MECOM, MEIS1, MYB, NFKB2, NFKBIA, NR3C1, PBX1, PCNA, PFDN4, PHF6, PKIA, PML, PPARG, RAF1, RARA, RUNX1, RUNX1T1, SALL4, SAMSN1, SETD2, SFPQ, SPI1, STAT5A, SYK, TAL1, TBL1XR1, TOP2A, TOP2B
Column: 41467_2024_50426_MOESM1_ESM.pdf-62-EGR1

Genes (42): ABL1, ASXL1, BCR, BLNK, CCR5, CD22, CD72, CD86, CDKN1B, CGA, CRKL, CSF1R, CSF3, CXCR4, DLX4, DNM2, DOK1, EGF, EGR1, EPOR, ETV6, FCGR1A, FGFR1, FGFR2, FLT1, FLT3, GC, GHR, HSPB1, IL2RB, IL5RA, IL7R, IL9R, ILK, INPP5D, JAK1, KIT, KITLG, LCK, ZBTB16, ZMYM2, ZNF79
Column: 41467_2024_50426_MOESM1_ESM.pdf-63-TP53

Genes (42): BAD, BCL2L1, BTK, CASP3, CASP8, CASP9, CD14, CD19, CD22, CD5, CD58, CD83, CD86, CLTC, CSF2RB, CTLA4, CTNNB1, DNM2, DOK1, DOK2, EPM2A, LIFR, MAP4K1, MERTK, MKI67, MPL, MYH11, MYO1G, NOS2, PDGFRB, PIK3R1, PTPN11, RAPGEF1, RET, RHOH, SALL4, SYNJ1, TF, TYMS, VANGL1, WNK2, ZAP70
Column: 41467_2024_50426_MOESM1_ESM.pdf-64-LIF

Genes (38): ABL1, AMD1, BCR, CRKL, CSF2RB, DOK1, DOK2, EGR1, FCGR1A, FCGR3A, FGFR1, FGFR2, FLT1, FLT3, GUCY2D, ICAM1, IL18R1, IL7, IL7R, JAK1, LIFR, MAP4K1, MAPK8, MAT2A, MERTK, MKI67, MPL, MS4A1, PRDX2, PTPN11, PTPRC, RAPGEF1, RASA1, RPL5, SOCS1, TFRC, TG, TNFRSF10B
Column: 41467_2024_50426_MOESM1_ESM.pdf-65-FAS

Genes (41): BCL3, BIRC5, CAV1, CBL, CHD2, CNTN2, CTLA4, CTNNB1, ELF4, ERBB4, EZH2, GP1BA, HBA2, HBB, HSPB1, IGF1R, IL2RB, IL4R, IL5RA, IL7R, IL9R, ILK, INPP5D, JUP, KIT, KITLG, KMT2C, MAPK14, MAPKAPK2, MAT1A, MPL, MYH11, NF1, PDGFRB, PIK3R1, PRDX2, PTPN11, RAPGEF1, RB1, RET, STAT5A
Column: 41467_2024_50426_MOESM1_ESM.pdf-66-GHR

Genes (42): ANGPT1, BLNK, BTK, CASP2, CASP9, CD36, CD72, CD86, CDK1, CRKL, CSF2RB, CSF3, CSPG4, DOK1, DOK2, EPM2A, FCER2, FGFR2, FGR, FHIT, FLT3, GP1BA, IL5RA, IL6R, MAP2K1, MVP, NCAM1, NPPA, PDGFRB, PIK3R1, PKIA, PPP2R3A, PSMC3, PTHLH, PTPRT, ROS1, SAMSN1, SUZ12, TERT, TG, TYMS, ZNF79
Column: 41467_2024_50426_MOESM1_ESM.pdf-67-KRAS

Genes (40): AATF, ACTBL2, AFF1, BCL3, CCND2, CDX2, CHFR, CYP24A1, EGF, ELF4, FOXP3, HLF, IL1B, IRF4, IRF8, ITGA4, ITGB2, KLF4, LCK, LIF, MAP4K1, MME, MUC1, NCOA6, NFKBIB, NOTCH1, NR4A1, PARP1, PBX1, PGR, PLEKHM1, POU2F2, PPARGC1A, PSMC3, PTPRC, RUNX1T1, RXRA, STAT5A, STAT6, TF
Column: 41467_2024_50426_MOESM1_ESM.pdf-68-INPP5D

Genes (42): AFF1, ANGPT1, ANGPT2, ATM, BAX, BCL11B, BIRC5, CAV1, CBL, CCR1, CD19, CD2, CD36, CD58, CD8A, CD9, CDCA7L, CHD2, CNR1, CNR2, CSF2RB, CTCF, EDNRA, ELL, ETV6, HBA2, ICOS, IL6, KMT2C, MEIS1, MLLT3, MSH2, NELFCD, PBX1, PPARGC1A, ROS1, S100A11, S100A8, STAT3, STAT5A, TCF15, WTAP
Column: 41467_2024_50426_MOESM1_ESM.pdf-69-VDR

Genes (41): BIRC2, BIRC3, CARD11, CD40, CSF2RB, CXCL10, CYP24A1, DCT, DOK1, EPO, FCER2, GUCY2D, HBEGF, IRAK1, IRF8, ITGA4, ITGA5, ITGAX, ITGB2, JAK2, JUP, KIT, KRAS, LTA, MAP2K1, MAT1A, MAT2A, MBP, MPL, MVP, MYD88, MYO1G, NFKB1, PARP4, PICALM, PLXNA2, PTK2B, SDC1, SLC22A2, TNFRSF1B, TNFSF13B
Column: 41467_2024_50426_MOESM1_ESM.pdf-70-CSPG4

Genes (39): ACTBL2, BCL2L1, CAD, CD4, CD58, CEACAM1, EGFR, F2RL1, FCGR3A, GC, GNAS, HRAS, HSPB1, LMOD1, MAPK1, MAPK3, MAPK8, MBP, MRC2, MUSK, PIK3CA, PIK3R1, PIM1, PRKCQ, PTPN11, RAF1, RAN, RASGRP3, SI, SIGLEC9, SLC22A2, SLC8A1, SRC, ST13, STX4, TFRC, VAMP2, WBP1L, WNT5A
Column: 41467_2024_50426_MOESM1_ESM.pdf-71-PDGFRB

Genes (40): ABL1, ANKRD49, AZGP1, BCL3, BIRC3, BRCA1, CAD, CAV1, CD36, CD44, CEACAM1, CHD2, CNTN2, DCT, DNTT, ECT2L, EGF, HIF1A, HNF4A, HSPA8, LPL, MPL, MVP, NCAM1, NPPA, NR3C1, PACSIN3, PGR, PIK3CA, RAG2, RORA, RTKN, RXRA, SDC1, SET, STAT5A, TF, TP53, XIAP, ZNF79
Column: 41467_2024_50426_MOESM1_ESM.pdf-72-Known_AML_genes_ofwhichthemoduleincludes_candidate_AML_genes

Genes (42): ANPEP, BTK, CARD11, CD19, CD2, CD22, CD5, CD58, CD72, CD79A, CD86, CD9, CLTC, CR2, CSF1R, CSF2RB, CTLA4, DLX4, DOK1, DOK2, ETNK1, FLT1, GGH, GNAI1, HSP90AA1, HSPA8, ILK, ITGA4, KRAS, MAPK14, MYH11, PFDN4, PIK3R1, PKIA, PPARG, PTEN, PTK2B, RASA1, SELL, SRC, TP53, WTAP
Column: 41467_2024_50426_MOESM1_ESM.pdf-73-CHD2

Genes (41): ANGPT1, ASXL1, BAD, BCR, BLNK, BTK, CASP2, CBL, CCR5, CD19, CD1A, CD22, CD36, CD4, CD72, CD86, CD9, CDKN1B, CSF1R, CSF2RB, CSF3, DLX4, DOK1, E2F1, EGF, IL2RB, IL6ST, IL7R, LIFR, MAP4K1, MS4A1, PKIA, PRKCQ, RAPGEF1, RHOH, SPN, SRC, SYK, THY1, TNFRSF10B, ZAP70
Column: 41467_2024_50426_MOESM1_ESM.pdf-74-GUCY2D

Genes (38): EPOR, ETV6, FASLG, FGFR2, FLT1, FLT3, GAPDH, GC, GFAP, ICOS, IL15, IL2RB, IL2RG, IL5RA, IL6ST, ILK, INPP5D, JAK1, JAK2, KIT, KITLG, LCK, LIFR, MAP4K1, MAPK14, MUC1, MUSK, MYH11, NISCH, NOS2, PIK3CA, PPARG, PTPN11, PTPRC, RAPGEF1, SLC8A1, SOCS1, SRC
Column: 41467_2024_50426_MOESM1_ESM.pdf-75-EPO

Paper: PMC11252405 (part 2 of 4)
